Source: Rummagene, which extracts columns of genes from supplementary tables. Genes are given as human symbols even where the study used another organism, and not in the table's order.

Genes (6): COPA, TREX1, RNASET2, ADA2, ACP5, LRBA
Column: v1.xml-Table_2-Genes

Paper: PMC9036471
